Gene lists read by software from the paper's tables and supplementary files (Rummagene). Names were converted to human gene symbols, whatever the organism studied; row order is not kept.

Genes (5): COL5A1, EEF1A1, MDH2, MRPS2, NTNG2
Column: fvets-12-1648911.nxml-Table_4-Symbol

Genes (7): AK8, GTF3C5, IL13, IL3, IL4, IL5, RAPGEF1
Column: Table_7.docx-1-IL3

Genes (8): CEL, COL5A1, EEF1A1, GTF3C5, MDH2, MRPS2, PPP1R26, RALGDS
Column: Table_9.docx-0-Symbol

Genes (5): IL3, MEIKIN, P4HA2, PDLIM4, SLC22A4
Column: Table_9.docx-2-Symbol

Paper: PMC12366469
